Gene lists read by software from the paper's tables and supplementary files (Rummagene). Names were converted to human gene symbols, whatever the organism studied; row order is not kept.

Genes (383): ABAT, ABCA5, ABCC5, ABHD14A, ACTG1, ACTL7B, ACTR2, ADAM8, ADCK2, ADIPOR1, AFF3, AGL, AK2, ALDH3B2, ALKBH7, AMH, ANGPTL1, ANK3, ANKRD13B, ANKRD20A1, APOL2, ASAP2, ASCL4, ATF5, ATOX1, ATP2C1, ATP5IF1, B3GALT5, B4GALT2, BAG5, BAIAP2L2, BICD1, BMP8B, BTBD3, BZW2, C11orf65, C1QL4, C1orf198, C22orf39, C2CD2, C6orf62, CA9, CABCOCO1, CADPS, CAMKMT, CCDC28B, CCDC32, CCDC6, CCNK, CCNT2, CCT3, CCT4, CDCP1, CDK19, CDK2AP2, CEACAM6, CENPP, CEP19, CHRNB1, CLC, CLDN9, CMC4, CMTM8, CNKSR3, CNOT2, COPRS, CPT2, CRKL, CRYBG2, CSF1, CST2, CTRC, CTTN, CYB561D2, DAAM1, DCAF16, DCTD, DDRGK1, DDX3X, DDX49, DEXI, DHRS12, DHX16, DIP2B, DIRAS3, DNAJA4, E2F3, EFHB, EGR3, EIF3G, EIF4G2, ELMO2, ELN, ENOX2, EPN3, ERGIC1, ERO1A, ESRRA, ESYT1, EYA2, FAF1, FAM20B, FBXL15, FLOT1, FOLH1, FRYL, GALNT6, GAREM1, GDAP1, GDPD5, GEMIN8, GGT1, GLA, GNB3, GPI, GSTM1, GSTM3, HARS2, HECTD1, HIGD2A, HLTF, HMGCL, HMGCR, HMGCS1, HOXC10, HPGD, HSCB, HSD17B14, HSP90AA1, HSPA9, HYLS1, IER2, IGSF5, IL38, INTS13, INTS4, IQUB, IRS1, IRS2, JHY, JMY, KAT6A, KCNE4, KCNJ16, KCTD15, KIF1A, KLF15, KLHL25, KLK5, KPNA6, KRAS, KRT15, KRT23, KRT7, KRT80, LAD1, LAMA3, LAMTOR4, LBX2, LCLAT1, LEMD3, LGALS4, LMBRD2, LRP2, LRRC1, LSG1, LYPD6, LYPD6B, MAGI3, MAPKAPK2, MATK, MCM3AP, MDN1, MED23, MEMO1, MFSD2A, MID2, MIF4GD, MINAR1, MON2, MPZL3, MRGPRX2, MRPL57, MRPS30, MRPS5, MTRF1L, MYCN, MYH14, MYL6, NAA38, NAT14, NDUFA5, NFKBIZ, NMRK1, NRDC, NT5C3B, NUDT18, NUDT19, NUDT8, NUP43, NUP58, NXPH1, NXPH4, OLFM1, OR2T1, OR7E24, OSBPL1A, OTUD3, OTUD4, P2RY2, PAQR6, PARK7, PARP12, PAX7, PCBP2, PCDHA11, PCDHGA12, PCNT, PDCD4, PDZK1, PFKP, PGR, PIGV, PIK3IP1, PITRM1, PITX1, PLCD3, PM20D2, PMM1, PNPLA4, POLR3B, PPP2CA, PPP4R4, PREP, PRKAB2, PRKAG2, PRPF3, PRRC2C, PTRH1, PURB, QRICH2, RAB11B, RAB7A, RADX, RALBP1, RBBP8, RBCK1, RCC1, REP15, RGS9BP, RHPN2, RNF111, RNF41, RPP25L, RPS6KC1, RTCB, RTN4, RTTN, RUFY3, S100P, SATB2, SC5D, SCAF8, SCAMP1, SCARB2, SDS, SEC63, SERINC5, SERPING1, SERTAD4, SGK1, SHB, SIX1, SIX2, SIX4, SKAP1, SLC20A1, SLC37A1, SLC39A6, SLC41A3, SLC7A2, SNUPN, SOX13, SPAG7, SPATA4, SPTBN5, SREBF1, SRFBP1, SRPK2, SS18, STAG1, STAT1, STAT5A, STEAP2, STK16, STX6, SUMO3, SUSD2, SWSAP1, TAX1BP1, TBXA2R, TCEA2, TCL1B, TEAD2, TEX26, TEX55, TGFBR1, TIA1, TIAL1, TIFA, TIGD1, TJP2, TM9SF3, TMEM101, TMEM106A, TMEM131L, TMEM167B, TMEM187, TMEM218, TMEM230, TMEM26, TMEM31, TMEM40, TMEM42, TMSB10, TOR1AIP2, TP53BP2, TPSAB1, TRIM4, TRIM44, TRMO, TTC12, TTLL4, UCKL1, UHMK1, USP34, USP6NL, UTP20, VCP, VEGFA, VIP, VPS11, WDR55, WDR75, WDR83OS, WFIKKN1, WHR1, WNT7B, WWOX, XK, XKR8, XPO1, YARS1, ZBP1, ZBTB16, ZBTB18, ZBTB39, ZBTB9, ZDHHC3, ZFC3H1, ZFYVE16, ZIC2, ZNF260, ZNF28, ZNF35, ZNF416, ZNF419, ZNF425, ZNF432, ZNF443, ZNF541, ZNF544, ZNF606, ZNF613, ZNF614, ZNF628, ZNF667, ZNF729, ZNF761, ZNF775, ZNF791, ZSCAN20, ZSCAN29
Column: 41598_2018_24758_MOESM9_ESM.xls-ME0-Symbol
Caption: module with 408 genes is the only parent of the Effect node (Supplementary Table **S2**)  Supplementary Table S2

Paper: PMC5934387
